Gene lists read by software from the paper's tables and supplementary files (Rummagene). Names were converted to human gene symbols, whatever the organism studied; row order is not kept.

Genes (12): BRAF, CTNNB1, EGFR, ERBB2, GNAS, IDH2, KRAS, MET, NRAS, PIK3CA, RET, TP53
Column: curroncol-33-00018.nxml-Table_3-Lung; curroncol-33-00018.nxml-Table_4-Gene

Genes (8): AKT1, EGFR, ERBB2, ESR1, GNAS, MET, PIK3CA, TP53
Column: curroncol-33-00018.nxml-Table_3-Colon

Genes (8): AKT1, BRAF, CTNNB1, KRAS, MAP2K1, NRAS, PIK3CA, TP53
Column: curroncol-33-00018.nxml-Table_3-Unnamed_4

Genes (9): CCNE1, EGFR, ERBB2, FGFR1, FGFR2, KIT, KRAS, MET, PIK3CA
Column: curroncol-33-00018.nxml-Table_5-Unnamed_0

Paper: PMC12840088
